Gene lists read by software from the paper's tables and supplementary files (Rummagene). Names were converted to human gene symbols, whatever the organism studied; row order is not kept.

Genes (68): TBK1, DDR1, HCRTR2, HTR1A, HTR7, ERBB2, PRKCD, PRKCA, TAOK3, F9, CACNA1I, ACACB, PLA2G2A, TYK2, HTR2C, ACVR1, RXRA, KDM5B, PLD1, S1PR1, BRD2, KIT, SLC2A1, CTSS, PLK3, MMP1, PLA2G2E, ADORA2B, EHMT2, EGFR, EPHB4, CSF1R, KDR, MMP8, MME, PTGS2, SLC6A2, SLC5A2, JAK1, CXCR2, BTK, PRSS1, XIAP, CA12, ROCK2, CA2, OPRK1, MMP3, FGFR3, MMP13, HTR1D, BRAF, ACHE, ESR1, PLA2G1B, MMP12, LNPEP, MMP2, PRKCH, AKT1, PSEN1, PTK2, PIK3CA, ADORA1, SCN9A, CDK2, BACE1, SLC6A4
Column: ci4c02019_si_002.xlsx-Foglio1-Gene_Name

Genes (337): CASP3, ADCY2, BMPR2, CDK7, FGR, GRK4, CDC42BPB, F3, HTR5A, RIPK4, HDAC7, TGFBR1, PSMA5, PRKCD, EHMT1, IKBKG, RICTOR, PDE6A, PRKCH, CTSK, EPHA8, CDK12, PLA2G5, FRK, ILK, STK25, PLK4, DYRK1A, CYP2D6, PDGFRB, PIK3CA, ULK2, MAP2K1, CCND2, PPIA, SLC6A4, SIK1, KIT, LIMK1, STK3, ERBB2, EPHB1, GLO1, GRB2, CA7, GBA1, SCN4A, DRD5, VRK1, EIF2AK4, CTSV, CACNA1H, CHRM4, NOTCH3, NOD2, MMP12, CA14, ATM, HTR3A, CDC7, TAOK2, RPS6KB2, CDKL1, S1PR1, PLA2G2D, AHCY, MMP7, PIK3C2G, PLAA, SLC6A9, PRKG1, CDK14, PRKG2, KLK7, PIK3C2A, MAP3K11, PRKCI, PKN2, FLT4, RIPK2, LATS1, ADCY3, MAP4K5, EPHA4, EPHA7, CA12, CAMKK2, NPFFR1, IKBKB, PRKCB, SNRK, ARAF, HTR6, PRKCA, HTR2A, EPHB2, PTGS1, SLC9A2, STK26, KDM5A, EGFR, ADAMTS5, DAPK2, CCNH, CHRNA7, PRKAB2, MAP2K2, TNKS, KLK14, GRK7, PDE8B, SLC5A7, ACMSD, EPHA1, NCOA4, CYP26B1, STK33, PDE4C, CHUK, LYPLA1, PRKAA1, ENPEP, BLK, SCN9A, ALDH1A3, BCAT2, CCR9, CDK18, ORAI1, TMPRSS2, CBX7, PARK7, LCK, CSF1R, ATP4B, PDE1A, RPS6KB1, TYMS, DRD2, HTR4, KDM4D, STK4, MMP10, HSD11B2, CAMK1G, TLR1, TMPRSS6, KLK6, CYBB, CYP1A2, SLC16A1, MMP13, CA11, KCNMA1, DCLK2, ULK1, SIK3, HCK, CA4, PRKD3, BIRC3, PLA2G4B, HTR2B, RPS6KA2, CCNC, HDAC5, CYP46A1, SORD, FYN, ADRA1B, TIE1, SRMS, RPS6KA4, DOT1L, ACHE, HIPK4, PLA2G2A, TNIK, ADA, HTR1D, LATS2, CA3, MTHFD1, RORC, CCR5, TNKS2, SCN1B, TEK, NOTCH1, CDK2, EML4, CDK1, HSD17B2, CLK2, AOC3, CSK, TACR1, MDM4, OPRL1, NOS1, ABL1, PELP1, CDK6, PRKCZ, MMP2, ANPEP, TYMP, KDM3A, NCOR1, EPHB4, GABRR1, ADRA1A, LIMK2, STK39, MAP2K3, KDR, CYP26A1, AURKB, ADCY1, MMP8, HDAC3, MMP1, MAP4K2, MMP3, CTRL, PRKCE, GABRB1, ITK, HTR7, POLH, HTR1A, MTOR, JAK1, JAK3, NTRK1, MERTK, CASP2, CDC25A, FGFR3, FUCA1, NAE1, SLC6A2, RET, ATP2A3, PRSS2, GCK, SMURF1, NEK9, TYK2, PLK2, SYK, EPHB3, PRKAB1, IKBKE, SLC6A3, NEK1, ADRA1D, FGF2, CYP21A2, FLT3, CDK11B, MAPK7, HDAC9, LTK, DAPK3, PKN3, GRIN1, CDK3, CCNA2, MAP2K7, CSNK2A2, TDP2, MAP3K10, DDR2, CDK5R1, MAPKAPK5, CCNE2, KCNH3, EPHA5, TXK, CHRM3, TYRO3, PCSK5, AURKC, CILK1, FHIT, CYP24A1, CDK9, CTSC, GAK, NTRK3, HASPIN, HDAC4, MARK4, DDR1, YES1, MYB, STK24, PLA2G2E, UBA3, GABRB2, PHKG2, SUV39H1, STK10, PRSS1, FLT1, STAT6, CA2, CHRM1, SBK1, MMP15, RASGRP1, INSR, HTR2C, GRM5, BRD2, NUAK2, CAMK1, PLAU, LYN, PRKCQ, TRIM24, PLA2G2F, ERN1, GLRB, EPX, ADCY5, LAP3, DRD3, PAK4, BCHE, MAP3K9, GABRE, FGFR2, APEX1, DRD1, MAPKAPK2
Column: ci4c02019_si_003.xlsx-Foglio1-Gene_Name

Genes (143): SLC6A2, CA12, PLA2G2D, TAOK3, F2, MAPK1, FGFR3, CYP19A1, MMP9, RET, ADAM17, SIGMAR1, SRC, GSK3B, CISD1, CDC7, PRKACG, ATP12A, EPHX2, CDK2, CASP8, ADORA2A, CHRNA4, PIK3R1, CA7, AKT3, HTR6, DRD3, TNF, MTOR, HDAC1, CCNA2, PDE4D, MET, PRKCH, CLK4, ERBB2, AKT2, AHR, MTNR1A, DRD2, GRIK5, KIT, PDPK1, PDE5A, ACVR1, PYGM, SCN9A, TEK, LNPEP, ROCK2, TYK2, CAPN1, MMP3, HTR7, HRH4, CTSS, GCGR, MAPK14, XIAP, DRD4, HDAC11, MMP14, MAP3K5, AURKB, RORC, TMPRSS11D, CYP11B2, CA2, PIK3CA, PLA2G2A, FGFR1, PRSS1, BTK, CDK1, F3, PLA2G10, PSMB8, CYP17A1, CA9, ACR, KDM5B, F9, BRD4, PIM2, MMP12, NTRK1, MELK, EGFR, MMP8, ADORA3, ALOX5, RAF1, JAK2, PLK3, MAOB, PARP1, PRCP, EPHX1, MMP13, JAK1, EPHB4, RIPK1, FLT3, SLC6A4, ABL1, MMP2, S1PR3, AURKA, HCK, AKR1B1, SCN7A, HTR3A, PRKACA, HTR1D, HTR1A, TGFBR1, SLC5A2, LCK, LAP3, MAOA, CDK4, MMP1, PRKCD, PIK3CD, PLA2G2E, PRKCA, CTSL, RIPK2, AKT1, KDR, PTGS1, HDAC6, JAK3, BRAF, HTR2A, DRD1, ALDH1A1, PRKACB, PIK3CG, MTNR1B, HTR2B, OPRM1
Column: ci4c02019_si_003.xlsx-Foglio1-Gene_Name_of_target_proteins

Genes (133): BMPR1B, HIPK4, NTRK2, HTR2C, PRSS3, ADRA1B, AVPR1A, BRSK2, BACE2, RARB, PIK3R1, PRSS2, CAMK2B, TMPRSS2, F3, TIE1, MAPK13, CTSB, DRD4, FGFR3, ADRA1A, EBP, GRIK3, SHH, OPRM1, TYRO3, ALOX5, CISD1, RB1, MGAM2, CDC25B, HTR1A, OPRD1, HPSE, ST14, ADRA2B, OSR1, PSMC3, SULT1A1, FEN1, CA12, ICAM1, ADORA1, KCNQ2, NR3C1, PRKAG3, BHMT2, PIK3CG, BIRC2, GABRA6, MAP4K5, FAAH2, ADRA1D, GABRA3, ESR2, KDM5B, MDM4, FGFR4, MTNR1A, EPHA5, GLRA1, BRSK1, PRKAA2, HTR3B, ABCC9, FGFR2, GABRP, CSK, NPM1, CYP46A1, STK39, MTTP, RARA, PLD2, DRD2, KLK6, PCSK1, NCOR1, SERPINA6, STS, IGF1R, CYP1B1, KIT, PGC, TXNRD1, SERPINA2, PRSS1, ADORA2B, TMIGD3, PLA2G10, ITGB2, HTR3C, PTGS1, CYP1A2, PLA2G1B, RAMP1, DYRK2, CCR5, EPHB2, CYP1A1, PLA2G2F, ACACA, MME, GSK3B, GABRQ, SMG1, AURKB, PIK3R2, BRD3, CA1, EDNRB, DDR1, MAPK12, LCK, SCARB1, PAK6, APP, LPAR2, SLC16A3, GABRA4, EIF2AK4, CASP8, DRD5, PIM2, CLK2, IKBKE, CDK3, NEK2, MVD, CDC7, EPHB4, CTSD, GABRG3
Column: ci4c02019_si_004.xlsx-Foglio1-Gene_Name

Genes (61): ALDH1A1, CAPN1, PLK1, PLA2G2A, CA9, PLD1, FGFR1, CES1, CAPN2, S1PR5, AVPR2, PGR, RARG, HTR7, NQO2, HTR2A, GRIK5, PIK3CD, SMO, F10, SELE, AKR1B1, PLK4, BACE1, FURIN, MELK, CALCRL, MAPK14, MGLL, PTGS2, TMPRSS11D, CASP1, REN, BRD4, F2, TBK1, MAOB, EDNRA, MAOA, CLK4, PIM1, PIM3, CYP19A1, ABL1, ADORA2A, XIAP, PLA2G2E, CCL5, ADH5, MDM2, DRD3, ACACB, ALK, ADORA3, OPRK1, HDAC2, HRH4, ACE2, BRD2, PLG, ITGAL
Column: ci4c02019_si_004.xlsx-Foglio1-Gene_Name_of_target_proteins

Genes (276): GRK5, KDM5C, CA2, AURKC, HTR2A, FXYD2, HTR3D, CLK3, APLNR, LYN, PGR, TSSK1B, CLK4, INSRR, HDAC10, LTK, ERAP1, KDM4C, SLC5A4, PRKD1, CTSH, RICTOR, TMEM97, CCNE1, PTK6, NCSTN, KCNE1, MAP2K7, PRKG2, MMP16, LATS1, CTSB, HTR7, MKNK1, TAOK1, BMX, SSTR1, CCNA2, TEK, CYP1A1, TBXAS1, YES1, HDAC7, MAK, TACR2, CSNK1G1, SIK2, MMP14, NPFFR1, KRAS, DDR2, OAT, MMP25, PSEN2, FES, MAP3K9, CTSV, PAK5, PTK2B, ZAP70, NQO2, CAMK2G, RIPK4, SSTR2, ADRB2, CAPN2, H1-0, PRKAB1, F9, RPS6KB2, PDE2A, SLC5A1, MMP17, PLK1, FRK, ERBB2, CDK2, ATP1B3, IARS1, CHRM4, BRD1, USP8, FLT4, NOD2, MAP3K3, ATP4A, CASP9, F13A1, PRKAG2, PRKAB2, ERBB3, RPS6KA4, PRMT3, MTHFD2, PIK3R5, OPRK1, PAK2, PHKB, PSMC6, CCNA1, PARP6, PYGB, CYP11B1, HTR1D, MAP2K5, ATP1B2, BLK, CA12, ACVRL1, ADORA3, PIK3C3, BMPR2, PDE4A, CCNB3, PDGFRB, PYGL, CLK1, CHRNA7, CCNB2, CA13, ATP2A1, GAK, MAPKAPK3, TNK1, ADORA2A, PRKDC, ADAM12, CAMKK1, CGAS, KDM4A, CAMK2B, TGFBR2, CPB1, MERTK, PPARG, PLA2G5, MMP9, CCNB1, MAP3K11, ACVR1B, ATP1B1, EPHB1, SRPK1, MMP11, HRH1, SGK3, JAK1, NEK5, TXNRD3, HDAC9, CES1, DRD5, MAP4K1, BMPR1A, PRKCE, CHRNA10, CHRNA9, ANPEP, FGFR1, RAF1, MAPK7, FGR, HDAC11, TIE1, MMP10, EIF2AK3, HTR1B, PRKCG, CSNK1E, STK38, SIK1, CYP27A1, MAP2K4, HRH4, TYK2, ESR2, ARAF, GRK6, MMP26, BMPR1B, TGM1, NRAS, JAK3, HDAC8, EPHA7, STK33, MMP15, NTRK3, TMPRSS11D, PTGDR, SLC2A4, HCN4, PDE1A, ERN2, KDM4B, HDAC6, DYRK2, AURKB, NPY2R, EDNRA, PDE4B, TNNI3K, MAPKAP1, CXCR1, HTR1E, GRK2, F2RL1, PDE6B, MAPK3, MAP4K2, PRKAG1, NCOR2, MAP3K1, SLC2A3, INCENP, PLAUR, PRKD2, SIGMAR1, CYP2C19, ATP2A2, CDK16, PKN1, CA4, PIR, SLC18A2, LARP7, CLK2, BIRC3, FADS1, CDK7, EPHB3, EPHB4, EPHB2, PRKAA1, CASP6, ADAMTS1, CYP19A1, PRKCZ, ATP1A3, CSNK1G2, NTRK2, MAP3K7, NEK8, BRD7, TEC, CA3, DRD3, MAP2K3, CDK5, SLC6A3, MAP4K3, SERPINA2, SRMS, VARS1, RARS1, TPX2, ERBB4, SLC2A2, PRKX, OPRD1, ROCK1, HCRTR1, RIPK1, XIAP, EIF2AK1, PDGFRA, FAAH, CASP7, CASP2, TNK2, HTR2C, ADRA1D, AXL, TUBB2B, EPHA1, PIK3CD
Column: ci4c02019_si_005.xlsx-Foglio1-Gene_Name

Genes (104): RET, ACVR1, CTSL, ADRA1B, EPHX2, ALOX5, KLKB1, MMP3, PLA2G10, CASP8, BIRC2, HTR1F, AR, DRD1, MMP13, KCNN4, CA5B, HTR3A, HDAC1, HSD11B1, TNF, HCRTR2, PRKCH, TGM2, AHR, MTNR1A, PIK3CB, PYGM, TBXA2R, AKR1C3, OPRM1, SLC2A1, IKBKB, KDM5A, LCK, BRAF, HCK, ATR, F3, TAOK3, CYP11B2, GSK3A, ATP12A, LARS1, PRKCD, PLK3, MTNR1B, PTK2, EDNRB, CSF1R, DRD4, CPB2, CHRM3, MMP2, TAF1, ROCK2, CSNK1D, ADORA1, CHRM1, CASP3, OPRL1, BMP1, FYN, CTSK, CA1, JAK2, F11, SLC6A2, KDR, RIPK2, DRD2, CDK1, CXCR2, MMP1, PSEN1, PRKCQ, LAP3, PPARA, NR3C1, KDM5B, SHBG, BTK, ESR1, MAPK1, HTR2B, DDR1, SLC6A4, PDE10A, MMP12, MMP8, KIT, CSNK2A2, CYP17A1, SSTR5, ADAM17, TACR3, PIK3CG, AAK1, DYRK1B, BMP4, SLC5A2, PARP1, FLT3, GSK3B
Column: ci4c02019_si_005.xlsx-Foglio1-Gene_Name_of_target_proteins

Genes (369): KDM5B, MTTP, GRIN2D, MMP7, KLK4, PRKCD, NOTCH4, AKR1B1, FAP, HPSE, FGFR1, KIT, MAPK1, MAP4K5, MAP3K3, HRH2, ACTR3, AR, GGPS1, HSD17B3, HTR7, NR2C2, PAK6, FLT1, GRIN3B, HTR5A, PRKAA2, PLA2G10, SLTM, IGF1R, CHRNB3, MVD, PIK3CG, EIF2AK3, STK32B, RB1, PKN2, SCN8A, CDK18, SBK1, SMPD1, SCN2A, TXNRD2, HTR1B, SLC9A3, RPS6KA6, MCHR2, MGAM2, PHKG1, PNCK, NUAK2, SCN5A, EHMT2, PLA2G2E, KLKB1, NOS3, SLC6A7, PTGER3, BRSK1, FHIT, PSMC1, MAP3K2, PLA2G4A, PRKACB, RAB29, RPS6KA1, CYP17A1, STK25, CCNE1, CDKL1, CA1, NOTCH2, GART, CDK13, HTR2A, CAPN1, RIPK1, PTPN1, FGFR4, CDK11B, TLK1, GGH, KLK1, CDK19, ERAP2, BRAF, YARS1, PRSS3, HDAC2, S1PR5, FLT4, STK39, CCR3, STK3, PSMB6, CDK14, SCN10A, SCN1A, MAPK14, RARG, SRPK1, GCG, CA5A, NR1H4, CTSK, EPHA1, BMX, HDAC1, POLH, PAK2, LIMK1, SNRK, PIK3C2B, PIM1, PRKX, PLK3, MTHFD1, LPAR2, OPRM1, ABCC8, PSMB1, MAP2K4, SQLE, MARK1, CTRB1, RPS6KA5, DRD3, SELE, MYLK2, MAP4K3, HCK, PTK6, ALB, CASP3, CACNA1G, PANK3, BCR, MMP3, ZAP70, SERPINE1, EPHA8, HTR1F, CLK1, PLK4, MMP25, LMTK3, HPN, MAK, STK10, S1PR4, PDE6C, RARA, PARK7, HTR1E, JAK2, LYN, PPOX, EGLN1, NEK8, RPTOR, SNCA, CCNO, KDM4C, MMP13, CTSL, ADRA2C, CA9, HTR2B, EPHA5, TRPV3, F11, NUAK1, ESR1, CSK, DDR1, EPHA2, PIK3R2, GSAP, PDGFRA, P2RX4, THRA, YES1, DYRK1B, PIN1, RBBP5, HDAC8, OPRK1, RXRG, KDR, PLAT, MAP2K6, CYP26A1, MYLK, TUBA1B, RXRB, PPME1, FGR, AKR1B10, PIK3CD, MINK1, PIK3C2G, HDAC4, SMARCA4, CA14, HASPIN, SSTR3, HNF4A, NTRK3, SRD5A1, PDK3, FER, ADCY8, STK38, CDK1, MNAT1, CD69, NIM1K, IMPDH1, CCL2, CAPNS1, CA13, PDE6D, CTSV, DAPK2, CYP19A1, SPHK2, FKBP5, STK4, PSMB7, ADORA2A, DDR2, TLR2, EIF2AK4, MAPKAPK5, CHRNB4, ABCG2, DLK1, HCRTR2, PKN1, CCNB1, GRIK2, MAPK15, SPPL2A, HSF1, PIK3CB, GRIN3A, PLA2G2D, ERN1, FYN, CSNK2A2, ERBB4, PSEN2, S1PR2, PASK, BLK, TEK, SCN3A, MAP2K1, PKN3, SCN11A, MAP3K6, MMP8, OPRL1, ERBB3, ADCY6, TMEM97, HDAC3, EPHB1, FLT3, ADAM17, NAE1, DRD1, ABL1, TNK2, EPHA3, CDK5R1, MAPKAP1, CYP21A2, STK24, PAK4, IDH2, FRK, DHCR24, PIM3, TXK, SLC6A4, MAPT, NOTUM, CBR1, CA5B, AAK1, EBPL, WNK3, MYO3B, SIK2, TRPC3, PAK3, PLA2G2A, CCNA1, AKR1A1, RELA, GRIN1, PIK3C3, VCAM1, GRIK1, HSD17B1, MAP4K1, EPHA4, DYRK4, MAP3K7, STK17A, CCNB2, PRKACA, CAMK1D, CDKL3, LYPLA1, CAMKK1, PLD1, CLK3, CDK17, MAP3K10, TXNRD1, ABL2, EEF2K, BRSK2, TNK1, SNRNP200, TAOK2, PSMC2, DRD2, ROS1, PSMC5, VARS1, PHKG2, CSNK2A3, ELAVL1, GPR6, HDAC5, ERAP1, RBPJ, CA6, MUSK, PDE6H, HMOX1, NAALAD2, RET, MAOB, AGBL2, CA3, ARAF, CHRNE, ADORA1, PDE6B, ECE1, GRK7, ROCK2, ADCY7, PRKACG, EPHA6, HSD3B1, PGK1, CRBN, CHIT1, ESRRA, PYGM, CCND3, PDE6G, SMOX, ADCY9
Column: ci4c02019_si_006.xlsx-Foglio1-Gene_Name

Genes (104): S1PR1, APP, KCNH2, CACNA1I, CYP1B1, KDM5C, AURKB, PLD2, SRC, SPHK1, RAF1, PIK3R1, LRRK2, MCHR1, SRD5A2, AKT2, MAPKAPK2, CCR2, ADRA1D, CISD1, NOTCH1, NOTCH3, AURKA, PDK1, MMP14, SCN9A, DPP4, PTGER2, PDE5A, JAK1, FGFR2, APOB, CDK8, PDGFRB, ACR, CCNA2, ADRA1A, CTSS, AKT1, CHRNA7, OPRD1, CDK2, TACR1, CDC7, RXRA, MME, INSR, HRH3, FDPS, CA12, CYP11B1, THRB, FOLH1, ESR2, MET, HCRTR1, CCNC, HTR1A, S1PR3, PRSS1, EGFR, ACP3, CTSB, HTR1D, AKT3, PSMB8, INCENP, HTR6, GRM4, TRPV1, EPHB4, PDPK1, SCN7A, SIGMAR1, GCGR, LNPEP, IDH1, ADORA2B, CA7, EHMT1, PIM2, TNKS, ERBB2, IMPDH2, HRH1, HTR2C, F9, MAP3K5, ACHE, PLA2G1B, EGLN3, CASP7, NTRK1, CA2, PYGL, MMP9, MAPK8, HDAC6, FGFR3, TNIK, CA4, STS, PIK3CA, MTOR
Column: ci4c02019_si_006.xlsx-Foglio1-Gene_Name_of_target_proteins

Paper: PMC12524004
